Paper: PMC8195425
Gene lists read by software from the paper's tables and supplementary files (Rummagene). Names were converted to human gene symbols, whatever the organism studied; row order is not kept.

Column: pgen.1009585.s004.xlsx-Identified_SP100-Unnamed_9
Caption: aureus isolates analyzed (n = 541) and 127 are additionally conserved in other staphylococci (**S4 Table**)  Identified SP100 in Staphylococcus aureus Newman.(XLSX)  Click here for additional data file
Genes (7): DOCK11 ITGA2B ATM GGT1 MPG SERPINA1 FLVCR2
